Paper: PMC10879619 (part 2 of 2)
Gene lists read by software from the paper's tables and supplementary files (Rummagene). Names were converted to human gene symbols, whatever the organism studied; row order is not kept.

Column: Table_1.xlsx-Table_S18-Table_S18_DEGs_identified_between_high_and_low_responders_defined_by_seroconversion_at_day_7_post-influenza_vaccination
Genes (260): AAAS, AARS1, ABCB9, ABHD2, ABLIM1, ACADM, ADA, ADAM19, ADPGK, AGTPBP1, AGXT, ALG8, ALG9, APOBEC3B, AQP3, ASPM, ATP5MC1, ATP5PO, AURKB, B4GALT3, BANF1, BCL7A, BHLHE41, BIK, BLNK, BUB1, CALR, CAV1, CCNA2, CCNB2, CCNC, CCT7, CD19, CD22, CD244, CD248, CD27, CD38, CD79A, CD79B, CDC20, CDC45, CDH18, CDK4, CDKN3, CEBPA, CENPE, CENPM, CEP55, CEP97, CHAD, CKS1B, CNKSR1, COBLL1, COCH, COX7A2, CRELD2, CXCR3, DAZAP2, DCPS, DDB1, DDOST, DDX28, DENND5B, DERL1, DIPK1A, DLGAP5, DPAGT1, E2F5, EBAG9, EDEM1, EIF2AK3, EIF4ENIF1, EIF5B, ELL2, EXTL3, FAM234B, FBXO5, FCMR, FDX1, FKBP11, FOXJ1, FTSJ1, FUT8, GABRB1, GALC, GGH, GINS2, GINS3, GIPR, GLDC, GNG7, GORASP2, GPRC5D, HIBCH, HMGN2, HRK, HSP90B1, HSPA13, HSPA5, HSPD1, HYOU1, IARS1, IGLL1, IQCB1, IRF4, ISG20, ITM2C, JCHAIN, KCNK5, KDELR2, KIF11, KIF20A, KIF2C, LARP1, LAX1, LGMN, LMAN1, LPAR2, LRRN3, LTB4R, MAGED1, MAGEH1, MAN1A1, MANEA, MANF, MAP3K2, MAP3K3, MDC1, MELK, MKI67, MOXD1, MRPL24, MRPL35, MRPS18B, MRPS18C, MRPS31, MRPS33, MTDH, MTHFD1, MYBL2, MYL6B, MYO1D, NBEA, NCOA3, NDUFA3, NDUFC1, NGLY1, NPC1L1, NT5DC2, NUCB2, NUSAP1, OSBPL10, P2RX5, P4HB, PAICS, PARM1, PARP1, PARP8, PCLAF, PCNA, PDHA1, PDIA4, PDIA6, PERP, PGM3, PHGDH, PIM2, PLEKHO2, PLXNA1, PNOC, POU2AF1, PPIB, PRDX1, PRDX4, PRMT1, PSAT1, PSMC5, PTTG1, RAB30, RAD51AP1, RASGRP3, REXO2, RFX5, RNFT2, RPA3, RPN2, RPS6KA1, RRBP1, RRM2, RRP1B, SDC1, SDF2L1, SEC24D, SEC61A1, SEC61B, SEC61G, SEL1L3, SHCBP1, SHMT2, SIRT4, SIX5, SLC16A5, SLC25A4, SLC2A5, SLC35B1, SLC35F2, SLC37A1, SLC44A1, SLC7A1, SMARCB1, SPAG5, SPATS2, SPCS1, SRP54, SRPRA, SRPRB, SSPN, SSR2, SSR4, ST6GAL1, STARD5, STAT3, STIL, STOML2, STT3A, STX10, SUB1, TECR, TENT5C, TFAP2B, TIMELESS, TJP3, TK1, TMED9, TMEM156, TMOD3, TNFRSF13B, TNFRSF17, TOP2A, TPD52, TPX2, TRAM2, TRIP13, TRMT112, TSLIG3A, TSPAN13, TUBG1, TYMS, UBA5, UBE2G1, UBE2J1, UBE2N, UCP2, USO1, VARS1, WFS1, YIPF3, ZNF215, ZWINT

Column: Table_1.xlsx-Table_S20-Table_S20_DFCsday_7_identified_between_high_and_low_responders_defined_by_seroconversion
Genes (623): AAAS, AARS1, ABHD11, ACADM, ACOT13, ACOT9, ACOX2, ACOXL, ACTR1A, ADA, ADAM19, ADIPOR2, ADRM1, AGO1, AGPAT3, AGPAT5, AHCY, AIM2, AIMP2, AKR1A1, AKR1B1, ALDH9A1, ALG8, AMOTL2, AMPD1, AMZ2, ANAPC5, ANK2, ANXA2, ANXA5, AP3D1, APOBEC3B, APOBEC3G, APP, ARF4, ARFGAP3, ARL3, ARPC3, ATF3, ATF5, ATG4A, ATG4B, ATP13A1, ATP5F1A, ATP5F1B, ATP5F1C, ATP5MC1, ATP5PD, ATP5PO, ATP6V0A1, AURKA, AVEN, B4GALT3, B4GALT5, BACE2, BANF1, BANK1, BCAP31, BCL7A, BCS1L, BHLHE41, BID, BLNK, BLTP2, BTK, BZW1, C1GALT1C1, CADM1, CALR, CAMSAP1, CANX, CARHSP1, CARS2, CASKIN2, CAV1, CBR1, CBX6, CCDC28A, CCDC7, CCNC, CCND2, CCT3, CCT7, CD180, CD19, CD1C, CD27, CD300C, CD38, CD58, CD59, CD79A, CD79B, CDC42EP2, CDH12, CDK14, CDK2AP2, CDK4, CDKN2C, CERK, CHRNA4, CHST3, CINP, CKS1B, CLDN4, CLEC11A, CLIC4, CLINT1, CLN6, CLTB, CNIH1, CNOT1, CNPY2, COBLL1, COMMD4, COMT, COPA, COPB2, COPE, COPZ1, COX5A, COX5B, COX6B1, COX7A2, COX8A, CPB1, CRCP, CREB3L2, CRELD1, CRELD2, CS, CSK, CSRNP3, CSTB, CTSZ, CXCR3, CYBA, CYP11B1, CYP1B1, DAD1, DAXX, DCAF13, DCPS, DCTPP1, DDOST, DDX49, DECR1, DENND5B, DHDDS, DMAC2, DNAJB14, DNAJC1, DNAJC15, DNAJC3, DPAGT1, DPP3, DYNC1LI2, DYNC2LI1, E2F4, E2F5, ECH1, ECHS1, EDEM1, EHD1, EI24, EIF2S2, EIF4ENIF1, EIPR1, ELAVL1, ELL2, ELOB, ENTPD1, ENY2, EPAS1, EPRS1, EXOSC1, FAABTP, FBN1, FBXO34, FBXO9, FBXW11, FIBP, FOXM1, FTSJ1, G6PC3, GAD1, GALE, GALR1, GAPDH, GCN1, GGA2, GGCX, GGH, GHITM, GIPC2, GLDC, GLIPR1, GLRX, GMEB1, GMPPA, GNB1, GNG5, GOLPH3, GORASP2, GPN3, GPR107, GPR162, GPR85, GPRC5D, GREB1, GRK6, GSDMD, GTF2A2, GTF2IRD1, GTF3C2, H2AZ1, HCN2, HDAC11, HIGD1A, HIPK2, HNRNPC, HNRNPL, HOXA10, HRK, HSP90B1, HYOU1, IARS1, ICAM4, IDE, IDH2, IER3IP1, IFNGR2, IGBP1, IKZF3, IL5RA, IL6R, ILK, ILKAP, INSM1, IQCB1, IQSEC1, IRAG2, IRF2, IRF4, ITGA4, ITGAE, ITGAV, ITGBL1, ITM2C, JCHAIN, JTB, KCNK3, KCNMB1, KDELR1, KDELR2, KIF11, KIF3B, KIF4A, KRT9, LAMA5, LAMC1, LAMTOR2, LARP1, LDHA, LETM1, LGALS1, LMAN1, LMBRD1, LPCAT1, LRP1B, LRPAP1, LRRC20, LRRC8E, LRRK1, LTA4H, LUZP2, LYRM2, LYZ, MAGED1, MAGEH1, MAN1A1, MANEA, MANF, MAP2K1, MCM5, MCM9, MDH1, MGST3, MLEC, MLH1, MOXD1, MPV17, MRPL35, MRPL48, MRPS11, MRPS14, MRPS18B, MRPS18C, MS4A5, MSRA, MTDH, MTHFD1, MTHFD2, MTM1, MTMR12, MTR, MTX1, MYBL2, MYL6B, MYRIP, N4BP1, NANS, NCAPG2, NCOA3, NDC1, NDUFA3, NDUFA7, NDUFAF1, NDUFB11, NDUFB2, NDUFS7, NEDD8, NGLY1, NGRN, NIT1, NNT, NOP10, NSDHL, NT5DC2, NUBP2, NUP37, NUSAP1, NXPE3, OAT, OCEL1, OGA, OGG1, OR2B2, ORMDL2, OSBPL10, P4HB, PAFAH1B1, PAK4, PAPSS1, PAQR3, PARK7, PARM1, PARP1, PARP2, PARP8, PCBP1, PCCB, PCDHB13, PCK2, PCLAF, PDE12, PDE6D, PDHA1, PDHX, PDIA4, PDIA6, PDXK, PGGHG, PGK1, PGM1, PHACTR4, PHGDH, PHKA1, PHLDA3, PIGA, PIK3R1, PIK3R2, PIM2, PIP5K1B, PITPNA, PITPNM1, PKN2, PLCG2, PLEKHM1, PLOD3, PNOC, POLR2H, POLR2L, POP4, POU2AF1, POU4F2, PPA1, PPARGC1A, PPIA, PPIB, PPM1B, PPM1G, PPP1CA, PPWD1, PRDX1, PRDX3, PRDX4, PREB, PRKACB, PRMT1, PRMT3, PRND, PRPSAP1, PRPSAP2, PRR11, PSEN2, PSENEN, PSMA1, PSMA3, PSMA7, PSMB3, PSMB6, PSMB7, PSMC2, PSMC4, PSMC5, PSMD8, PSME1, PSME3, PTPN1, PTTG1, PUDP, PYCARD, RABAC1, RAC2, RAD17, RAD51AP1, RASGRP3, RB1, RBBP4, RBBP8, RBM15, RBM17, RBM23, RBM47, RDX, REPS1, REXO2, RFX1, RHBDF2, RHOQ, RNASE6, RNF128, RPA3, RPH3A, RPL29, RPL35A, RPLP0, RPN2, RPRD2, RPS21, RPS6KB2, RPS7, RRBP1, RXFP3, RXYLT1, S100A13, SAE1, SAMM50, SAR1B, SBF1, SBNO1, SCAMP2, SDC1, SDF2L1, SDF4, SEC23B, SEC24D, SEC61A1, SEC61B, SEC61G, SEC63, SEL1L3, SELENOW, SEMA4A, SEMA4C, SENP7, SEPHS2, SERPINA5, SHCBP1, SHMT1, SHMT2, SIAH1, SIRT4, SLAMF1, SLBP, SLC24A1, SLC25A4, SLC25A5, SLC28A3, SLC29A1, SLC2A4RG, SLC2A5, SLC35A5, SLC35B1, SLC35F2, SLC37A1, SLC44A1, SLC5A4, SLC8A2, SMAD9, SMARCB1, SNCAIP, SND1, SNRPB, SNRPB2, SNRPD3, SNX3, SNX4, SP140, SPATS2, SPCS1, SPCS3, SPECC1L, SPHK2, SQLE, SRP54, SRP72, SRPRA, SRPRB, SSPN, SSR1, SSR2, SSR3, SSR4, ST6GAL1, STARD7, STK32B, STOML2, STT3A, SUB1, SUCLG1, SUPT3H, SVIL, SYTL2, TANK, TBC1D9, TBP, TECR, TENT5C, TFB2M, THAP3, TIMM17B, TIPRL, TJP3, TLN2, TLR7, TM4SF4, TM9SF1, TM9SF4, TMBIM4, TMCO1, TMED2, TMED5, TMED9, TMEM147, TMEM156, TMEM214, TMEM59, TMEM97, TMT1A, TMX2, TNFAIP8, TNFRSF13B, TNFRSF17, TOB1, TOP2A, TOP3B, TOPORS, TOR1B, TOR3A, TP53I3, TPD52, TRAK1, TRAM1, TRAM2, TRAPPC3, TRIM13, TRMT112, TSG101, TSHB, TSPYL2, TTLL4, TUFM, TUSC2, TXN, TXN2, TXNL1, TXNL4A, TYMS, UBA5, UBE2E1, UBE2G1, UBE2J1, UBE2K, UBE2N, UBE3C, UFC1, UGDH, UQCRC2, UQCRQ, USO1, VARS1, VCP, VIM, VKORC1, WDR41, WDR55, WFS1, YARS1, YIF1A, YIPF1, ZFHX3, ZMAT5, ZMPSTE24, ZNF133, ZNF14, ZNF160, ZNF276, ZNF394, ZNF529, ZNRD2, ZWINT
